Paper: PMC4317169 (part 3 of 4)
Source: Rummagene, which extracts columns of genes from supplementary tables. Genes are given as human symbols even where the study used another organism, and not in the table's order.

Column: supp_gr.181016.114_FileS1.txt--gene
Caption: Supplemental Material
Genes (1360): AAMDC, AASDH, ABCA5, ABCA7, ABCB6, ABHD17A, ABHD18, ABHD3, ABHD4, ABHD5, ABHD8, ABI1, ABI2, ABTB1, ACAA1, ACAD10, ACAD11, ACAD8, ACAD9, ACBD5, ACCS, ACHE, ACSF3, ACSL3, ACSM3, ACTA2, ADA2, ADAM17, ADAM9, ADCY9, ADGRG1, ADPGK, AFF3, AGFG1, AGTPBP1, AKAP1, AKAP10, AKAP9, AKT3, ALAS1, ALG12, ALG2, ALG8, ALKBH2, ALS2, AMDHD2, ANAPC10, ANAPC11, ANAPC5, ANK1, ANKHD1, ANKMY1, ANKRA2, ANKRD11, ANKRD36, ANKRD42, ANKS6, ANO10, ANO8, ANXA5, AP1G2, AP2M1, AP3M2, AP4B1, AP5Z1, APBB3, APOL2, ARFGEF2, ARFIP2, ARHGAP19, ARHGAP21, ARHGAP27, ARHGEF11, ARID1B, ARID2, ARL16, ARMC8, ARNT, ARRB1, ARRB2, ASCC2, ASH1L, ASPH, ASPM, ASXL1, ATAD3B, ATAD5, ATF2, ATG101, ATG13, ATG14, ATG2B, ATP13A3, ATP1B3, ATP5MK, ATP8B3, ATP8B4, ATP9B, ATR, ATRX, ATXN2, ATXN2L, ATXN3, AXIN1, AZI2, B3GALNT2, B4GALT4, B4GALT7, BAZ1A, BAZ2B, BCCIP, BCL11A, BCOR, BCORL1, BCS1L, BDH2, BEX3, BFAR, BICRAL, BIN3, BIRC6, BLNK, BLOC1S6, BOD1, BOD1L1, BORCS8, BPTF, BRCC3, BRD7, BRD8, BRF1, BSDC1, BST1, BTBD3, BTD, BTF3L4, BUB3, C10orf88, C22orf39, C2CD3, C8orf76, C9orf72, CAAP1, CALCRL, CALHM6, CALU, CAMK2G, CAMKK2, CANT1, CAPN3, CAPN7, CAPRIN2, CARD8, CARF, CASK, CASP1, CASP8, CC2D1B, CCDC125, CCDC138, CCDC14, CCDC144A, CCDC18, CCDC25, CCDC93, CCHCR1, CCNB1IP1, CCNE1, CCNL2, CCP110, CCT5, CD160, CD300LF, CD3G, CD44, CD47, CD53, CD58, CDADC1, CDC16, CDCA7, CDK11A, CDKN3, CDV3, CEACAM4, CELSR3, CENPE, CENPV, CEP120, CEP164, CEP170, CEP192, CEP20, CEP295, CEP350, CEP41, CEP43, CEP55, CEP57L1, CEP63, CEP97, CERS5, CETN3, CFAP119, CFAP410, CHCHD7, CHD9, CHEK1, CHKA, CHKB, CHORDC1, CHPF2, CHSY1, CHUK, CIAPIN1, CIDEB, CIT, CKAP5, CKLF, CLCC1, CLEC2D, CLIP1, CLK3, CLK4, CLN3, CMC1, CNOT2, CNOT4, CNOT7, CNTRL, COG1, COG4, COG5, COPS2, COQ6, COX17, COX19, CPNE1, CREBBP, CRELD1, CRLF3, CRYBG1, CRYZL1, CSAD, CSNK1E, CSPP1, CSTF3, CTBS, CTNND1, CTSB, CUL3, CUL5, CUL9, CWF19L1, CYBC1, CYLD, CYP2R1, CYP4V2, DAGLB, DAP3, DBF4, DBNL, DCAF11, DCAF6, DCLRE1C, DCTN2, DCUN1D2, DCUN1D4, DDX11, DDX27, DDX39A, DDX39B, DDX3X, DDX50, DDX60L, DECR1, DEDD2, DEF8, DEK, DELE1, DENND1B, DENND1C, DENND3, DENND5A, DEPDC5, DERA, DGKG, DGUOK, DHRS1, DHRS4, DHRS4L2, DHRSX, DHX32, DHX36, DHX37, DIP2A, DIS3, DLG1, DLGAP5, DMTF1, DNAAF2, DNAAF9, DNAJC2, DNAJC21, DNAJC5, DNHD1, DNM1, DNM1L, DNMT1, DNMT3B, DOCK1, DOCK5, DOCK6, DONSON, DOP1B, DPEP2, DPH5, DPP8, DPP9, DPY19L2, DPY19L4, DRAM2, DRC8, DROSHA, DUS3L, DUSP11, DYNLT1, DYRK4, DYSF, E4F1, ECM1, EDEM3, EDRF1, EEA1, EEF1D, EEIG1, EEIG2, EFCAB14, EHMT1, EIF4A2, EIF4G3, ELF2, ELK1, ELP1, EMB, EMC1, EMC2, EMC4, EMG1, EMSY, ENC1, ENOSF1, ENTPD1, ENTPD6, EP400, EPB41L2, EPHB6, ERAP1, ERBIN, ERG, ERICH1, ERMAP, ERN1, ESCO2, ETFA, EXO1, EXOC3, EXOC7, EYA3, EZH2, FAM107B, FAM111A, FAM13B, FAM171A1, FAM193B, FAM219B, FAM76B, FANCA, FANCI, FAR2, FAS, FAXDC2, FBRSL1, FBXL3, FBXO31, FBXO4, FBXO41, FBXO42, FBXW11, FBXW7, FBXW8, FCGR2A, FCRLA, FDPS, FGD3, FGFR1OP2, FHOD1, FIRRM, FKBP7, FLCN, FLNB, FLT3, FMR1, FN1, FNTA, FOXM1, FOXP4, FRA10AC1, FTSJ1, FXR1, FYCO1, FYRD1, GABBR1, GABPB2, GALNT6, GALNT7, GANC, GAS6, GBP3, GCFC2, GCH1, GCLC, GCN1, GGCT, GGT1, GGT7, GHDC, GINM1, GINS1, GIT2, GLS, GLT8D1, GNAS, GOLGA3, GOLGA4, GOLGA8B, GOLM2, GON4L, GPAT2, GPAT3, GPBP1, GPCPD1, GRAP, GSE1, GTF2E2, GTPBP1, GTPBP3, GTSE1, GUCY1A1, GUSB, HACL1, HAPLN3, HAPSTR1, HAUS6, HDAC10, HDAC6, HEATR5B, HECTD3, HECTD4, HEG1, HELB, HERC1, HERC2, HINT1, HIPK2, HIPK3, HIVEP3, HJURP, HK3, HLA-C, HLA-DMB, HLA-DRB1, HLA-F, HLTF, HMBS, HMGCR, HMGCS1, HMGXB3, HMGXB4, HNMT, HNRNPA1, HNRNPA1L2, HNRNPD, HNRNPH1, HNRNPM, HOOK2, HOOK3, HPS1, HSF2, HSPBAP1, HTATSF1, HTD2, HTT, HYCC2, HYI, IARS1, ICE1, ICE2, IFI16, IFI44, IFRD1, IFT122, IFT172, IFT20, IFT27, IKBIP, IL12RB2, IL17RE, IL18, IL1R1, IL3RA, IMMT, IMPA1, ING4, INTS10, INTS13, INTS2, INTS6L, IPO11, IPO8, IQCB1, IQGAP3, IQSEC1, IRAK4, IRF5, ITGA4, ITGA5, ITGA6, ITGA7, ITGAX, ITGB1BP1, ITGB3BP, ITM2A, ITSN1, ITSN2, IWS1, JADE2, JAML, JMJD1C, JOSD1, KANSL1, KANSL3, KARS1, KCNQ5, KCTD10, KCTD20, KCTD9, KDM3A, KDM4B, KDM4C, KDM5D, KDM6A, KIAA0319L, KIAA0586, KIAA1191, KIF14, KIF15, KIF1B, KIN, KLC1, KLHDC4, KMT2D, KRIT1, KRT72, KRT73, L3MBTL3, LACTB, LAIR1, LAMP2, LAP3, LARP4, LAT2, LATS2, LEPROT, LETMD1, LFNG, LIG4, LMAN2L, LMBR1, LONRF1, LOXL4, LPAR2, LRCH1, LRCH3, LRIG2, LRRC27, LRRC28, LRRC37A2, LRRC75B, LRRCC1, LRRFIP2, LRRK1, LSM14A, LSM14B, LTBP1, LTBP3, LUC7L, LUC7L3, LY75, LYPLA1, LYST, MACROH2A1, MAN1B1, MAP3K3, MAP3K7, MAP3K8, MAP4, MAP4K2, MAP4K3, MAPK9, MAPKAP1, MARCHF6, MARK3, MAST2, MBIP, MBOAT2, MCM3AP, MCTP2, MDFI, ME3, MED1, MED15, MED17, MED24, MED31, MEF2C, MEI1, MELK, METTL14, METTL17, METTL22, METTL23, METTL25B, METTL2A, METTL3, MFF, MFNG, MFSD11, MGAT5, MIB2, MICAL1, MINDY1, MINDY3, MIS12, MIS18BP1, MITD1, MLC1, MLH1, MLKL, MMP17, MNAT1, MORF4L2, MPHOSPH9, MPL, MPP1, MR1, MRFAP1L1, MRPL2, MRPL33, MRPL55, MRPS18C, MRPS28, MRPS33, MRRF, MRS2, MS4A3, MS4A4A, MS4A6A, MS4A7, MSH3, MTA1, MTERF3, MTG2, MTHFD1L, MTHFSD, MTM1, MTMR11, MTMR2, MTNAP1, MTRFR, MTSS1, MVB12A, MYB, MYBBP1A, MYCBP2, MYH10, MYH11, MYNN, MYO15B, MYO1G, MYO5C, MYO9A, N4BP2, NAA16, NAA25, NABP1, NAGK, NAIP, NAMPT, NAPEPLD, NAT9, NCAPG2, NCBP1, NCF2, NCOA1, NCOR2, NDOR1, NDUFA8, NDUFAF6, NDUFC1, NEDD1, NELFCD, NEMF, NEMP1, NEU3, NEURL4, NFIC, NFRKB, NFS1, NGLY1, NHEJ1, NHERF2, NHSL2, NIN, NIPAL2, NLRP1, NLRP3, NME1-NME2, NME6, NMT2, NOAZFP, NOL4L, NOL8, NOM1, NOMO3, NPC1, NPIPA1, NPIPB13, NPRL3, NQO2, NR1H3, NRDE2, NRIP1, NRM, NRXN2, NSD2, NSMAF, NSMCE2, NSRP1, NT5C3A, NTMT1, NTPCR, NUCB2, NUP205, NUP214, NUP54, NUSAP1, OCRL, ODF2L, OGT, OPA1, ORC2, OSBPL1A, OSBPL3, OSBPL7, OSBPL9, OSCAR, OSGEPL1, P2RX4, P4HA1, PAAF1, PABPC1, PABPC1L, PABPC4, PACRGL, PACS2, PACSIN2, PAN2, PANK3, PAPOLA, PAQR4, PARK7, PARP12, PARP14, PARPBP, PAXBP1, PAXX, PBX3, PCBD2, PCED1A, PCM1, PCNT, PCSK7, PDE7A, PDGFC, PDK1, PDLIM1, PDS5B, PDSS1, PEAK1, PEDS1, PEX1, PEX5, PFAS, PFDN6, PFKFB4, PGAP2, PGM2, PHAF1, PHF7, PHKA2, PHYKPL, PICALM, PIGB, PIGG, PIGP, PIK3C2A, PIKFYVE, PILRB, PINK1, PIP5K1A, PITPNB, PIWIL4, PKP4, PLAGL1, PLCB1, PLD1, PLD3, PLEC, PLEKHG4, PLEKHM2, PLK4, PLSCR1, PLXNC1, PMF1, PMM2, PNISR, PNPLA8, PNPT1, POC1B, POFUT2, POGLUT2, POLA1, POLB, POLD3, POLE2, POLG2, POLK, POLM, POLQ, POMGNT1, POMT1, POMT2, PON2, PPFIA1, PPHLN1, PPIH, PPIL3, PPP1R12A, PPP1R16B, PPP4R2, PPP6R2, PPT2, PREP, PRIM2, PRKAA1, PRKAG1, PRKAG2, PRKAR2A, PRKCB, PRKCD, PRKX, PROM1, PRPF18, PRPF3, PRPF4, PRPSAP2, PRR3, PRRC2C, PRSS21, PRUNE1, PRXL2B, PSMA4, PSMD5, PSMG1, PTBP1, PTCD3, PTDSS2, PTGR2, PTOV1, PTPN18, PTPRA, PUS1, PWP2, PWWP3A, PYHIN1, PYROXD1, R3HDM1, R3HDM2, RAB11FIP1, RAB11FIP3, RAB24, RAB37, RAB3IP, RAB5IF, RAB6A, RABGGTA, RABGGTB, RABL2A, RAD50, RAD51AP1, RAD51D, RALGAPB, RALGDS, RAP1B, RASA1, RASSF1, RASSF4, RAVER2, RBL1, RBM12, RBM3, RBM47, RBM5, RBM6, RBPJ, RC3H1, RCAN3, RCBTB2, RCHY1, RCOR3, RDH13, RECQL4, RELL1, REV1, REV3L, REXO5, RFNG, RFX1, RFX8, RGCC, RGL2, RGPD8, RGS3, RHOBTB2, RHOBTB3, RHOT1, RHPN1, RICTOR, RIF1, RINT1, RIOK1, RIPK2, RIPOR3, RIT1, RMC1, RMP64, RNF111, RNF146, RNF149, RNF175, RNF19A, RNF19B, RNF216, RNF217, RNF34, RNF8, RNFT1, ROCK1, RPAIN, RPAP3, RPL4, RPL7L1, RPL9, RPP30, RPRD2, RPS2, RPS24, RRAGB, RRP12, RSKR, RSRP1, RTCA, RTEL1, RTF2, RWDD1, RWDD3, RXYLT1, RYK, SAC3D1, SAMD9L, SARNP, SART3, SAYSD1, SBF2, SCAF11, SCAF4, SCAI, SCAPER, SCARB1, SCLT1, SCLY, SCMH1, SCP2, SCYL2, SDCCAG8, SDF2, SDHAF2, SEC13, SEC24B, SEC24C, SEC24D, SEC31A, SEC31B, SECISBP2, SEMA4D, SENP2, SENP5, SEPTIN6, SERBP1, SERGEF, SERPINA1, SERPINB8, SETD4, SETDB1, SETX, SFI1, SFMBT2, SFR1, SFSWAP, SGSM3, SIGLEC10, SIGLEC7, SINHCAF, SIPA1L3, SIRAL1, SIRPB2, SIRT7, SIX5, SKA2, SLC11A2, SLC12A4, SLC12A6, SLC15A2, SLC16A1, SLC22A16, SLC25A16, SLC25A19, SLC25A20, SLC25A28, SLC25A32, SLC25A40, SLC27A1, SLC30A6, SLC33A1, SLC35A1, SLC35A3, SLC36A4, SLC39A14, SLC4A1AP, SLC67A1, SLC68A1, SLC6A6, SLC7A6, SLC7A6OS, SLC8B1, SLC9A7, SLTM, SMARCA5, SMARCD3, SMARCE1, SMYD2, SNAPC3, SNX13, SNX14, SNX17, SOCS4, SORL1, SOS2, SP100, SP110, SPAG5, SPAG9, SPDL1, SPECC1L, SPEF2, SPG11, SPG7, SPIDR, SPPL2A, SPTAN1, SPTLC1, SRP19, SRR, SRRM1, SRRM2, SRRT, SSBP4, ST13, ST3GAL3, STAMBPL1, STAT1, STAT6, STEAP3, STIMATE, STK3, STRADA, STRAP, SUGP2, SUN1, SUN2, SUOX, SUPT20H, TACC1, TAF1, TAF11, TAF1D, TAF2, TAF5L, TAF9B, TANC2, TARBP1, TARS3, TASOR, TASOR2, TBC1D10A, TBC1D20, TBC1D22B, TBC1D2B, TBC1D31, TBC1D5, TBCK, TBK1, TBL1X, TBP, TCAIM, TCEAL4, TCERG1, TCHP, TDP1, TDRD3, TENT4A, TENT4B, TERF1, TERF2, TESMIN, TEX30, TFB1M, TFCP2, TFDP2, TGDS, TGFB1I1, TGIF1, THADA, THEM4, THEMIS2, THOC1, THOC3, TICRR, TIMMDC1, TIPE2, TJAP1, TLE3, TLE4, TLK2, TM2D1, TMCO6, TMEM106A, TMEM11, TMEM116, TMEM120B, TMEM126A, TMEM131, TMEM131L, TMEM175, TMEM181, TMEM220, TMEM41B, TMEM43, TMEM62, TMEM87A, TMPO, TMUB2, TMX3, TNFRSF14, TNIP1, TNPO1, TNRC18, TNRC6A, TNS1, TOGARAM1, TOP3B, TOPBP1, TOR2A, TP53BP1, TP53BP2, TP53INP1, TPCN2, TPD52, TPD52L2, TPM3, TPP2, TPRA1, TRAF2, TRAM2, TRANK1, TRAPPC10, TRAPPC9, TRIM11, TRIM16, TRIM38, TRIM41, TRIM66, TRIP12, TRMT13, TRMT1L, TRMT61B, TROAP, TRPV1, TSC1, TSEN15, TSLIG2, TSPOAP1, TTC38, TTI1, TTK, TTL, TTLL3, TTLL4, TTLL5, TTYH2, TUBGCP4, TUG1, TXK, TXLNA, U2AF2, UBA6, UBA7, UBAP1, UBE2D1, UBE2G2, UBE2O, UBE2Q2, UBE2V1, UBR3, UBR5, UCHL5, UCKL1, UGP2, UHRF2, UNC50, UNK, UNKL, URI1, USP15, USP16, USP25, USP28, USP32, USP33, USP36, USP40, USP8, USP9Y, USPL1, UTP14C, UTRN, UTY, UXS1, VAC14, VAMP4, VAV3, VCAN, VILL, VIRMA, VPS13B, VPS29, VPS41, VPS54, VPS8, VRK3, VSIG4, VTI1A, WAC, WAPL, WARS1, WASHC3, WDR27, WDR33, WDR44, WDR6, WDR74, WDR75, WDR77, WDR91, WRNIP1, WWP2, XRCC3, YEATS2, YIPF1, YWHAZ, YY1AP1, ZBED11, ZBTB11, ZBTB35, ZBTB40, ZBTB44, ZBTB46, ZC3H11A, ZC3H8, ZCCHC10, ZCCHC4, ZDHHC16, ZDHHC17, ZER1, ZFAND1, ZFC3H1, ZFP90, ZGPAT, ZMIZ2, ZMYM2, ZMYM6, ZNF12, ZNF140, ZNF142, ZNF181, ZNF185, ZNF195, ZNF212, ZNF251, ZNF318, ZNF326, ZNF362, ZNF37A, ZNF433, ZNF468, ZNF480, ZNF512, ZNF514, ZNF550, ZNF559, ZNF638, ZNF641, ZNF655, ZNF664, ZNF692, ZNF711, ZNF75A, ZNF776, ZNF808, ZNG1A, ZNG1B, ZRANB2, ZSCAN26, ZSCAN29, ZSWIM6, ZWILCH, ZXDC, ZZEF1, ZZZ3

Column: supp_gr.181016.114_FileS1.txt--geneName
Caption: Supplemental Material
Genes (1365): AAMDC, AASDH, ABCA5, ABCA7, ABCB6, ABHD17A, ABHD18, ABHD3, ABHD4, ABHD5, ABHD8, ABI1, ABI2, ABTB1, ACAA1, ACAD10, ACAD11, ACAD8, ACAD9, ACBD5, ACCS, ACHE, ACSF3, ACSL3, ACSM3, ACTA2, ADA2, ADAM17, ADAM9, ADCY9, ADGRG1, ADPGK, AFF3, AGFG1, AGTPBP1, AKAP1, AKAP10, AKAP9, AKT3, ALAS1, ALG12, ALG2, ALG8, ALKBH2, ALS2, AMDHD2, ANAPC10, ANAPC11, ANAPC5, ANK1, ANKHD1, ANKMY1, ANKRA2, ANKRD11, ANKRD36, ANKRD42, ANKS6, ANO10, ANO8, ANXA5, AP1G2, AP2M1, AP3M2, AP4B1, AP5Z1, APBB3, APOL2, ARFGEF2, ARFIP2, ARHGAP19, ARHGAP21, ARHGAP23, ARHGAP27, ARHGEF11, ARID1B, ARID2, ARL16, ARMC8, ARNT, ARRB1, ARRB2, ASCC2, ASH1L, ASPH, ASPM, ASXL1, ATAD3B, ATAD5, ATF2, ATG101, ATG13, ATG14, ATG2B, ATP13A3, ATP1B3, ATP5MK, ATP8B3, ATP8B4, ATP9B, ATR, ATRX, ATXN2, ATXN2L, ATXN3, AXIN1, AZI2, B3GALNT2, B4GALT4, B4GALT7, BAZ1A, BAZ2B, BCCIP, BCL11A, BCOR, BCORL1, BCS1L, BDH2, BEX3, BFAR, BICRAL, BIN3, BIRC6, BLNK, BLOC1S6, BOD1, BOD1L1, BORCS8, BPTF, BRCC3, BRD7, BRD8, BRF1, BSDC1, BST1, BTBD3, BTD, BTF3L4, BUB3, C10orf88, C22orf39, C2CD3, C8orf76, C9orf72, CAAP1, CALCRL, CALHM6, CALU, CAMK2G, CAMKK2, CANT1, CAPN3, CAPN7, CAPRIN2, CARD8, CARF, CASK, CASP1, CASP8, CASTOR2, CC2D1B, CCDC125, CCDC138, CCDC14, CCDC144A, CCDC18, CCDC25, CCDC93, CCHCR1, CCNB1IP1, CCNE1, CCNL2, CCNQ, CCP110, CCT5, CD160, CD300LF, CD3G, CD44, CD47, CD53, CD58, CDADC1, CDC16, CDCA7, CDK11A, CDKN3, CDV3, CEACAM4, CELSR3, CENPE, CENPV, CEP120, CEP164, CEP170, CEP192, CEP20, CEP295, CEP350, CEP41, CEP43, CEP55, CEP57L1, CEP63, CEP97, CERS5, CETN3, CFAP119, CFAP410, CHCHD7, CHD9, CHEK1, CHKA, CHKB, CHORDC1, CHPF2, CHSY1, CHUK, CIAPIN1, CIDEB, CIT, CKAP5, CKLF, CLCC1, CLEC2D, CLIP1, CLK3, CLK4, CLN3, CMC1, CNOT2, CNOT4, CNOT7, CNTRL, COG1, COG4, COG5, COPS2, COQ6, COX17, COX19, CPNE1, CREBBP, CRELD1, CRLF3, CRYZL1, CSAD, CSNK1E, CSPP1, CSTF3, CTBS, CTNND1, CTSB, CUL3, CUL5, CUL9, CWF19L1, CYBC1, CYFIP1, CYLD, CYP2R1, CYP4V2, DAGLB, DAP3, DBF4, DBNL, DCAF11, DCAF6, DCLRE1C, DCTN2, DCUN1D2, DCUN1D4, DDX11, DDX27, DDX39A, DDX39B, DDX3X, DDX50, DDX60L, DECR1, DEDD2, DEF8, DEK, DELE1, DENND1B, DENND1C, DENND3, DENND5A, DEPDC5, DERA, DGKG, DGUOK, DHRS1, DHRS4, DHRS4L2, DHRSX, DHX32, DHX36, DHX37, DIP2A, DIS3, DLG1, DLGAP5, DMTF1, DNAAF2, DNAAF9, DNAJC2, DNAJC21, DNAJC5, DNHD1, DNM1, DNM1L, DNMT1, DNMT3B, DOCK1, DOCK5, DOCK6, DONSON, DOP1B, DPEP2, DPH5, DPP8, DPP9, DPY19L2, DPY19L4, DRAM2, DRC8, DROSHA, DUS3L, DUSP11, DYNLT1, DYRK4, DYSF, E4F1, ECM1, EDEM3, EDRF1, EEA1, EEF1D, EEIG1, EEIG2, EFCAB14, EHMT1, EIF4A2, EIF4G3, ELF2, ELK1, ELP1, EMB, EMC1, EMC2, EMC4, EMG1, EMSY, ENC1, ENOSF1, ENTPD1, ENTPD6, EP400, EPB41L2, EPHB6, ERAP1, ERBIN, ERG, ERICH1, ERMAP, ERN1, ESCO2, ETFA, EXO1, EXOC3, EXOC7, EYA3, EZH2, FAM107B, FAM111A, FAM13B, FAM171A1, FAM193B, FAM219B, FAM76B, FANCA, FANCI, FAR2, FAS, FAXDC2, FBRSL1, FBXL3, FBXO31, FBXO4, FBXO41, FBXO42, FBXW11, FBXW7, FBXW8, FCGR2A, FCRLA, FDPS, FGD3, FGFR1OP2, FHOD1, FIRRM, FKBP7, FLCN, FLNB, FLT3, FMR1, FN1, FNTA, FOXM1, FOXP4, FRA10AC1, FTSJ1, FXR1, FYCO1, FYRD1, GABBR1, GABPB2, GALNT6, GALNT7, GANC, GAS6, GBP3, GCFC2, GCH1, GCLC, GCN1, GGCT, GGT1, GGT7, GHDC, GINM1, GINS1, GIT2, GLS, GLT8D1, GNAS, GOLGA3, GOLGA4, GOLGA8B, GOLM2, GON4L, GPAT2, GPBP1, GPCPD1, GRAP, GSE1, GTF2E2, GTF2I, GTPBP1, GTPBP3, GTSE1, GUCY1A1, GUSB, HACL1, HAPLN3, HAPSTR1, HAUS6, HDAC10, HDAC6, HEATR5B, HECTD3, HECTD4, HEG1, HELB, HERC1, HERC2, HFE, HINT1, HIPK2, HIPK3, HIVEP3, HJURP, HK3, HLA-C, HLA-DMB, HLA-DRB1, HLA-F, HLTF, HMBS, HMGCR, HMGCS1, HMGXB3, HMGXB4, HNMT, HNRNPA1, HNRNPA1L2, HNRNPD, HNRNPH1, HNRNPM, HOOK2, HOOK3, HPS1, HSF2, HSPBAP1, HTATSF1, HTT, HYCC2, HYI, IARS1, ICE1, ICE2, IFI16, IFI44, IFRD1, IFT122, IFT172, IFT20, IFT27, IKBIP, IL12RB2, IL17RE, IL18, IL1R1, IL3RA, IMMT, IMPA1, ING4, INTS10, INTS13, INTS2, INTS6L, IPO11, IPO8, IQCB1, IQGAP3, IQSEC1, IRAK4, IRF5, ITGA4, ITGA5, ITGA6, ITGA7, ITGAX, ITGB1BP1, ITGB3BP, ITM2A, ITSN1, ITSN2, IWS1, JADE2, JAML, JMJD1C, JOSD1, KANSL1, KANSL3, KARS1, KCNQ5, KCTD10, KCTD20, KCTD9, KDM3A, KDM4B, KDM4C, KDM5D, KDM6A, KIAA0319L, KIAA0586, KIAA1191, KIF14, KIF15, KIF1B, KIN, KLC1, KLHDC4, KRIT1, KRT72, KRT73, L3MBTL3, LACTB, LAIR1, LAMP2, LAP3, LARP4, LAT2, LATS2, LEPROT, LETMD1, LFNG, LIG4, LMAN2L, LMBR1, LONRF1, LOXL4, LPAR2, LRCH1, LRCH3, LRIG2, LRRC27, LRRC28, LRRC37A2, LRRC75B, LRRCC1, LRRFIP2, LRRK1, LSM14A, LSM14B, LTBP1, LTBP3, LUC7L, LUC7L3, LY75, LYPLA1, LYST, MACROH2A1, MAN1B1, MAP3K3, MAP3K7, MAP3K8, MAP4, MAP4K2, MAP4K3, MAPK9, MAPKAP1, MARCHF6, MARK3, MAST2, MBIP, MBOAT2, MCM3AP, MCTP2, MDFI, ME3, MED1, MED15, MED17, MED24, MED31, MEF2C, MEI1, MELK, METTL14, METTL17, METTL22, METTL23, METTL25B, METTL2A, METTL3, MFF, MFNG, MFSD11, MGAT5, MIB2, MICAL1, MINDY1, MINDY3, MIS12, MIS18BP1, MITD1, MLC1, MLH1, MLKL, MMP17, MNAT1, MORF4L2, MPHOSPH9, MPL, MPP1, MR1, MRFAP1L1, MRPL2, MRPL33, MRPL55, MRPS18C, MRPS28, MRPS33, MRRF, MRS2, MS4A3, MS4A4A, MS4A6A, MS4A7, MSH3, MTA1, MTERF3, MTG2, MTHFD1L, MTHFSD, MTM1, MTMR11, MTMR2, MTNAP1, MTRFR, MTSS1, MVB12A, MYB, MYBBP1A, MYCBP2, MYH10, MYH11, MYNN, MYO15B, MYO1G, MYO5C, MYO9A, N4BP2, NAA16, NAA25, NABP1, NAGK, NAIP, NAMPT, NAPEPLD, NAT9, NBPF10, NBPF8, NCAPG2, NCBP1, NCF2, NCOA1, NCOR2, NDOR1, NDUFA8, NDUFAF6, NDUFC1, NEDD1, NELFCD, NEMF, NEMP1, NEU3, NEURL4, NFIC, NFRKB, NFS1, NGLY1, NHEJ1, NHERF2, NHSL2, NIN, NIPAL2, NLRP1, NLRP3, NME2, NME6, NMT2, NOAZFP, NOL4L, NOL8, NOM1, NOMO3, NPC1, NPIPB3, NPRL3, NQO2, NR1H3, NRDE2, NRIP1, NRM, NRXN2, NSD2, NSMAF, NSMCE2, NSRP1, NT5C3A, NTMT1, NTPCR, NUCB2, NUP205, NUP214, NUP54, NUSAP1, OCRL, ODF2L, OGT, OPA1, ORC2, OSBPL1A, OSBPL3, OSBPL7, OSBPL9, OSCAR, OSGEPL1, P2RX4, P4HA1, PAAF1, PABPC1, PABPC1L, PABPC4, PACRGL, PACS2, PACSIN2, PAN2, PANK3, PAPOLA, PAQR4, PARK7, PARP12, PARP14, PARPBP, PAXBP1, PAXX, PBX3, PCBD2, PCED1A, PCM1, PCNT, PCSK7, PDE7A, PDGFC, PDK1, PDLIM1, PDS5B, PDSS1, PEAK1, PEDS1, PEX1, PEX5, PFAS, PFDN6, PFKFB4, PGAP2, PGM2, PHAF1, PHF7, PHKA2, PHYKPL, PICALM, PIGB, PIGG, PIGP, PIK3C2A, PIKFYVE, PILRB, PINK1, PIP5K1A, PITPNB, PIWIL4, PKP4, PLAGL1, PLCB1, PLD1, PLD3, PLEC, PLEKHG4, PLEKHM2, PLK4, PLSCR1, PLXNC1, PMF1, PMM2, PNISR, PNPLA8, PNPT1, POC1B, POFUT2, POGLUT2, POLA1, POLB, POLD3, POLE2, POLG2, POLK, POLM, POLQ, POMGNT1, POMT1, POMT2, PON2, PPFIA1, PPHLN1, PPIH, PPIL3, PPP1R12A, PPP1R16B, PPP4R2, PPP6R2, PPT2, PRAF2, PREP, PRICKLE4, PRIM2, PRKAA1, PRKAG1, PRKAG2, PRKAR2A, PRKCB, PRKCD, PRKX, PROM1, PRPF18, PRPF3, PRPF4, PRPSAP2, PRR3, PRRC2C, PRSS21, PRUNE1, PRXL2B, PSMA4, PSMD5, PSMG1, PTBP1, PTCD3, PTDSS2, PTGR2, PTOV1, PTPN18, PTPRA, PUS1, PWP2, PYHIN1, PYROXD1, R3HDM1, R3HDM2, RAB11FIP1, RAB11FIP3, RAB24, RAB37, RAB3IP, RAB5IF, RAB6A, RABGGTA, RABGGTB, RABL2A, RAD50, RAD51AP1, RAD51D, RALGAPB, RALGDS, RAP1B, RASA1, RASSF1, RASSF4, RAVER2, RBL1, RBM12, RBM3, RBM47, RBM5, RBM6, RBPJ, RC3H1, RCAN3, RCBTB2, RCHY1, RCOR3, RDH13, RECQL4, RELL1, REV1, REV3L, RFNG, RFX1, RFX8, RGCC, RGL2, RGPD8, RGS3, RHOBTB2, RHOBTB3, RHOT1, RHPN1, RICTOR, RIF1, RINT1, RIOK1, RIPK2, RIPOR3, RIT1, RMC1, RMP64, RNF111, RNF146, RNF149, RNF175, RNF19A, RNF19B, RNF216, RNF217, RNF34, RNF8, RNFT1, ROCK1, RPAIN, RPAP3, RPL4, RPL7L1, RPL9, RPP14, RPP30, RPRD2, RPS2, RPS24, RRAGB, RRP12, RSKR, RSRP1, RTCA, RTEL1, RTF2, RWDD1, RWDD3, RXYLT1, RYK, SAC3D1, SAMD9L, SARNP, SART3, SAYSD1, SBF2, SCAF11, SCAF4, SCAI, SCAPER, SCARB1, SCLT1, SCLY, SCMH1, SCP2, SCYL2, SDCCAG8, SDF2, SDHAF2, SEC13, SEC24B, SEC24C, SEC24D, SEC31A, SEC31B, SECISBP2, SEMA4D, SENP2, SENP5, SEPTIN6, SERBP1, SERGEF, SERPINA1, SERPINB8, SETD4, SETDB1, SETX, SFI1, SFMBT2, SFR1, SFSWAP, SGSM3, SIGLEC10, SIGLEC7, SINHCAF, SIPA1L3, SIRAL1, SIRPB2, SIRT7, SIX5, SKA2, SLC11A2, SLC12A4, SLC12A6, SLC15A2, SLC16A1, SLC22A16, SLC25A16, SLC25A19, SLC25A20, SLC25A28, SLC25A32, SLC25A40, SLC27A1, SLC30A6, SLC33A1, SLC35A1, SLC35A3, SLC36A4, SLC39A14, SLC4A1AP, SLC67A1, SLC68A1, SLC6A6, SLC7A6, SLC7A6OS, SLC8B1, SLC9A7, SLTM, SMARCA5, SMARCD3, SMARCE1, SMYD2, SNAPC3, SNX13, SNX14, SNX17, SOCS4, SORL1, SOS2, SP100, SP110, SPAG5, SPAG9, SPDL1, SPECC1L, SPEF2, SPG11, SPG7, SPIDR, SPPL2A, SPTAN1, SPTLC1, SRP19, SRR, SRRM1, SRRM2, SRRT, SSBP4, ST13, ST3GAL3, STAMBPL1, STAT1, STAT6, STEAP3, STIMATE, STK3, STRADA, STRAP, SUGP2, SUN1, SUN2, SUOX, SUPT20H, SYNRG, TACC1, TAF1, TAF11, TAF1D, TAF2, TAF5L, TAF9B, TANC2, TARBP1, TARS3, TASOR, TASOR2, TBC1D10A, TBC1D20, TBC1D22B, TBC1D2B, TBC1D31, TBC1D5, TBCK, TBK1, TBL1X, TBP, TCAIM, TCEAL4, TCERG1, TCHP, TDP1, TDRD3, TENT4A, TENT4B, TERF1, TERF2, TESMIN, TEX30, TFB1M, TFCP2, TFDP2, TGDS, TGFB1I1, TGIF1, THADA, THEM4, THEMIS2, THOC1, THOC3, TICRR, TIMMDC1, TIPE2, TJAP1, TLE3, TLE4, TLK2, TM2D1, TMCO6, TMEM106A, TMEM11, TMEM116, TMEM120B, TMEM126A, TMEM131, TMEM131L, TMEM175, TMEM181, TMEM220, TMEM41B, TMEM43, TMEM62, TMEM87A, TMPO, TMUB2, TMX3, TNFRSF14, TNIP1, TNPO1, TNRC18, TNRC6A, TNS1, TOGARAM1, TOP3B, TOPBP1, TOR2A, TP53BP1, TP53BP2, TP53INP1, TPCN2, TPD52, TPD52L2, TPM3, TPP2, TPRA1, TRAF2, TRAM2, TRANK1, TRAPPC10, TRAPPC9, TRIM11, TRIM16, TRIM38, TRIM41, TRIM66, TRIP12, TRMT13, TRMT1L, TRMT61B, TROAP, TRPV1, TSC1, TSEN15, TSLIG2, TSPOAP1, TTC38, TTI1, TTK, TTL, TTLL3, TTLL4, TTLL5, TTYH2, TUBGCP4, TUG1, TXK, TXLNA, U2AF2, UBA6, UBA7, UBAP1, UBE2D1, UBE2G2, UBE2O, UBE2Q2, UBE2V1, UBR3, UBR5, UCHL5, UCKL1, UGP2, UHRF2, UNC50, UNK, UNKL, URI1, USP15, USP16, USP25, USP28, USP32, USP33, USP36, USP40, USP8, USP9Y, USPL1, UTP14C, UTRN, UTY, UXS1, VAC14, VAMP4, VAV3, VCAN, VILL, VIRMA, VPS13B, VPS29, VPS41, VPS54, VPS8, VRK3, VSIG4, VTI1A, WAC, WAPL, WARS1, WASHC3, WDR27, WDR33, WDR44, WDR6, WDR74, WDR75, WDR77, WDR91, WRNIP1, WWP2, XRCC3, YEATS2, YIPF1, YWHAZ, YY1AP1, ZBED11, ZBTB11, ZBTB35, ZBTB40, ZBTB44, ZBTB46, ZC3H11A, ZC3H8, ZCCHC10, ZCCHC4, ZDHHC16, ZDHHC17, ZER1, ZFAND1, ZFC3H1, ZFP90, ZGPAT, ZMIZ2, ZMYM2, ZMYM6, ZNF12, ZNF140, ZNF142, ZNF181, ZNF185, ZNF195, ZNF212, ZNF229, ZNF251, ZNF318, ZNF326, ZNF362, ZNF37A, ZNF433, ZNF468, ZNF480, ZNF512, ZNF514, ZNF550, ZNF559, ZNF638, ZNF641, ZNF655, ZNF664, ZNF692, ZNF711, ZNF75A, ZNF776, ZNF808, ZNG1A, ZNG1B, ZRANB2, ZSCAN29, ZSWIM6, ZWILCH, ZXDC, ZZEF1, ZZZ3

Column: supp_gr.181016.114_FileS3.txt--gene
Caption: Supplemental Material
Genes (1181): AARS1, ABCD3, ABHD3, ABL2, ABO, ACAA1, ACAD8, ACAD9, ACADVL, ACOT8, ACP6, ACSM3, ACTMAP, ACTR3B, ACVR1, ACYP1, ADAMTSL4, ADAR, ADCY3, ADGRD1, ADGRE5, ADGRL1, AFDN, AGAP1, AGAP4, AGAP9, AGBL3, AGPAT4, AGTRAP, AHCY, AKAP9, AKR1C2, ALAD, ALAS2, ALDH4A1, ALDOC, ALKBH2, ALKBH6, AMDHD2, AMY2B, ANAPC10, ANAPC11, ANAPC16, ANAPC5, ANAPC7, ANKHD1, ANKLE2, ANKMY1, ANKMY2, ANKRD10, ANKRD36, ANKRD52, ANKZF1, ANO9, AP1G2, AP1S2, AP2B1, AP2M1, APAF1, APOO, APPBP2, APTX, ARFIP2, ARFRP1, ARHGAP12, ARHGAP17, ARHGAP6, ARHGEF11, ARID1A, ARIH1, ARIH2, ARK2N, ARL16, ARPC4, ARPP19, ARRB1, ASAP3, ASCC1, ASCC2, ASPSCR1, ASXL1, ATAD3B, ATG13, ATG2A, ATG4A, ATG4D, ATM, ATP11C, ATP13A3, ATP6V1A, ATPSCKMT, ATR, ATXN2, AUH, AURKA, AZI2, AZIN1, B3GALNT2, BABAM2, BAZ1A, BAZ2A, BBS1, BCAS3, BCCIP, BCLAF1, BCOR, BCORL1, BDH2, BICD1, BLOC1S6, BNIP2, BOLA2B, BOLA3, BORA, BORCS7, BPNT2, BPTF, BRCA1, BRD8, BRD9, BTAF1, BTBD3, BTN2A1, BUB3, BZW2, C11orf68, C17orf58, C19orf25, C1orf159, C20orf96, C22orf39, C4orf33, C6orf89, CAD, CALCOCO1, CAMK1, CANT1, CAPN7, CARD8, CARM1, CASC3, CASP10, CASP8, CATSPER2, CBR4, CBS, CC2D1B, CCDC117, CCDC136, CCDC138, CCDC14, CCDC186, CCDC28B, CCDC66, CCDC74A, CCDC88A, CCDC88B, CCNL1, CCP110, CCT3, CCT5, CD33, CD37, CDC16, CDC27, CDC42BPA, CDCA3, CDCA7, CDS2, CDV3, CEBPZ, CELF1, CELSR3, CENPE, CENPO, CENPV, CEP164, CEP170, CEP295, CEP44, CEP57L1, CEP78, CEP95, CERS4, CES2, CES3, CFLAR, CHAMP1, CHCHD7, CHD1, CHD4, CHEK1, CHFR, CHID1, CHKB, CHORDC1, CHTF18, CIRBP, CIT, CLASP1, CLCN6, CLCN7, CLINT1, CLIP1, CLK2, CLK3, CLK4, CLNS1A, CLOCK, CLSPN, CLTCL1, CMC1, CNDP2, CNIH1, CNOT1, CNOT2, CNOT9, CNST, CNTROB, COG1, COG7, COL6A3, COPS2, COPS8, COPZ1, COX15, CPAP, CPNE1, CPNE7, CPSF4, CPSF6, CRACR2B, CRELD1, CROCC, CRYZ, CRYZL1, CSAG1, CSNK1D, CTNNB1, CUL5, CXCL3, CXXC1, CYB5R5, CYP2R1, CYP3A5, CYTH2, DALRD3, DAPK3, DCAF10, DCAF17, DCAF8, DCUN1D4, DCUN1D5, DDRGK1, DDX17, DDX19A, DDX19B, DDX39A, DDX39B, DDX42, DDX46, DDX59, DEDD2, DEK, DENND4B, DENND5A, DENND6B, DERL2, DGAT1, DGCR2, DGUOK, DHX30, DHX32, DHX40, DHX9, DIP2A, DIS3, DLG1, DLG5, DMD, DMTF1, DNAAF2, DNAJC10, DNAJC12, DNAJC2, DNAJC24, DNHD1, DNM2, DNMT1, DNMT3A, DNMT3B, DOCK11, DONSON, DPH3, DPH5, DPH7, DPP9, DPY19L3, DRAM2, DROSHA, DTWD1, DXO, DYNC1LI2, DYRK4, E2F6, EBPL, ECHDC1, ECT2, EEF2K, EEF2KMT, EEIG1, EFCAB11, EFCAB14, EFR3A, EGFL7, EI24, EIF2AK3, EIF2B5, EIF4A2, ELF2, ELK1, ELMOD3, ELOC, ELP1, EMC1, EMSY, ENGASE, ENO2, ENOSF1, EP400, EPB41, EPC2, EPS15L1, ERBIN, ERCC8, ERMP1, ESYT2, EWSR1, EXO1, EXOC7, EXOSC8, EYA3, EZH1, EZH2, FADS3, FAM114A1, FAM120A, FAM135A, FAM193A, FAM193B, FAM219B, FAM24B, FAM76A, FAN1, FANCA, FANCD2, FANCE, FANCI, FAR1, FASTK, FBXL13, FBXO21, FBXO38, FBXO4, FBXO42, FCGR2A, FDPS, FIP1L1, FKBP9, FLCN, FN1, FNTB, FOXH1, FOXJ3, FOXN2, FRG1, FUS, FUZ, FYN, GABPB1, GALNT11, GALNT7, GATAD2B, GATD1, GCFC2, GDAP2, GDPD3, GGA1, GGCT, GIT2, GLB1, GLE1, GNAS, GNB1L, GNB4, GNPDA1, GOLGA1, GOLGA2, GOLGA8B, GOLIM4, GOLT1B, GON7, GPAT4, GPBP1, GPCPD1, GPHRA, GPR107, GSDMB, GSE1, GSTM2, GTF3C2, GTPBP3, GTPBP6, GULP1, GUSB, GYPB, H3-3A, HARS2, HAUS2, HDAC6, HDAC7, HEMK2, HERC2, HERC3, HES4, HIBCH, HIPK2, HIRA, HMBOX1, HMGCR, HMGCS1, HMGN4, HNRNPC, HNRNPDL, HNRNPH1, HNRNPLL, HNRNPM, HNRNPU, HPCAL1, HPS1, HPS4, HSD17B7, HSF1, ICE2, ID2, IFT122, IFT20, IGF2BP3, IKBIP, IKBKB, IKZF5, IMMP1L, IMMP2L, IMMT, IMP4, ING3, INSIG1, INTS10, INTS13, INTS3, IP6K2, IPO13, IPO9, IQCB1, IQCC, IRAK4, IRF3, ISCU, ITGB3BP, ITM2A, IVNS1ABP, JMJD1C, JMJD7, JMJD7-PLA2G4B, KANSL2, KANSL3, KARS1, KCNMB3, KCTD15, KCTD20, KCTD9, KDM2A, KDM4A, KDM4B, KDM4C, KDM6A, KEL, KHDC4, KHSRP, KIAA1191, KIAA1328, KIF13A, KIF23, KIFC3, KLF3, KLHL24, KLHL5, KMT2A, KMT2C, KMT2D, KMT5A, KMT5C, KNOP1, KSR1, L3HYPDH, LAMA5, LARP4, LCMT1, LDAF1, LEMD2, LETMD1, LGALS8, LIG1, LIN7B, LLPH, LMAN2L, LMBR1L, LPIN3, LRCH4, LRRC42, LRRFIP2, LSS, LTBP3, LTBP4, LUC7L, LUC7L2, LUC7L3, LYN, LYPLA2, LYRM1, LZTR1, MACROH2A1, MAGEA3, MAGI1, MAGOHB, MAMDC4, MAP3K10, MAP4, MAP4K2, MAP4K4, MAPDA, MAPK14, MAPK8IP3, MAPKAP1, MARCHF6, MARCHF8, MATR3, MAX, MCM3, MCM8, MCM9, MCUR1, MED15, MED24, MEGF8, MEIOB, MELK, METTL17, METTL22, METTL8, MFF, MGRN1, MICAL2, MICAL3, MICALL2, MIGA2, MLXIPL, MMS19, MNAT1, MNMIP1, MOV10, MPDU1, MPHOSPH9, MPRIP, MPV17, MR1, MROH1, MRPL52, MRPL55, MRPS28, MRRF, MRS2, MSH5, MSL3, MST1R, MSTO1, MTA1, MTF2, MTFR1, MTG1, MTHFD2L, MTHFSD, MTMR1, MTNAP1, MTRR, MTSS2, MUS81, MUTYH, MVB12A, MXD3, MYCBP2, MYNN, MYO9B, MYSM1, N4BP2, NAA11, NAA25, NAA35, NAA80, NABP1, NAE1, NAT9, NBAS, NBPF3, NCAPG2, NCK1, NCOR2, NDOR1, NDUFAF5, NDUFAF6, NDUFS3, NDUFV3, NEMF, NENF, NFATC3, NFRKB, NGLY1, NIPA2, NIPSNAP3A, NIT1, NLK, NLRP2, NME6, NOP56, NPEPPS, NPHP3, NPHP4, NPIPA1, NPIPA9, NPIPB4, NPL, NQO2, NR2C1, NR2C2AP, NSD2, NSDHL, NSFL1C, NSMCE2, NSRP1, NSUN5, NT5C2, NT5C3A, NTRK1, NUB1, NUBP2, NUCB2, NUDCD3, NUDT13, NUDT2, NUDT9, NUMA1, NUMB, NUP42, NUP50, NUP54, NUP62CL, ODF2, OFD1, OGFOD2, OGT, OPA1, OPTN, ORMDL1, OSBPL3, OSBPL6, OSGEP, OSTC, P3H1, P4HA1, P4HA2, PABIR2, PABPC4, PACRGL, PAIP1, PALS1, PAQR3, PARP6, PATL1, PAXBP1, PAXX, PCGF3, PCK2, PCM1, PCNT, PCNX3, PCNX4, PCSK4, PCSK7, PCYT2, PDCD4, PDE4DIP, PDE8A, PDGFRA, PDSS1, PEDS1, PEX1, PEX2, PEX6, PFDN1, PGGHG, PHKG2, PHYKPL, PI4KA, PI4KB, PIAS2, PIBF1, PICALM, PIF1, PIGF, PIGG, PIGN, PILRB, PINX1, PKP4, PLA2G4B, PLD1, PLD3, PLEKHH2, PLEKHH3, PLEKHM2, PLK3, PLK4, PLRG1, PML, PNISR, POC1A, POC1B, POFUT2, POLA2, POLB, POLD1, POLE2, POLK, POLR3G, POMT1, POTEE, PPCDC, PPHLN1, PPIL2, PPIP5K1, PPOX, PPP1R12A, PPP1R13L, PPP1R35, PPP2R2D, PPP2R5C, PPP6R3, PRC1, PRKAR2A, PRKCSH, PRMT1, PRP4K, PRPF39, PRRC2C, PRTFDC1, PRUNE1, PSAP, PSME3IP1, PSME4, PSMG1, PSPC1, PTBP1, PTCD3, PTDSS2, PTGES2, PTGES3L-AARSD1, PTGR2, PTP4A3, PTPMT1, PTPRS, PUM1, PUS3, PUS7, PWWP3A, PXMP2, PXN, PYM1, QKI, QPRT, QSOX1, QSOX2, QTRT1, R3HDM1, R3HDM4, RAB22A, RAB2B, RAB6A, RAB9A, RABGAP1L, RABGGTB, RABL2B, RABL6, RAD51AP1, RALGDS, RASA4, RASGRP4, RASIP1, RBAK, RBM12, RBM25, RBM3, RBM33, RBM41, RBM42, RBM5, RBM6, RBSN, RCC1, RCC2, RCCD1, RCOR3, RDH13, RECQL4, REPIN1, RETSAT, REXO5, RFC5, RFESD, RFFL, RGS14, RHBDF1, RHCE, RHD, RHOBTB1, RHOC, RHOT1, RHOT2, RINT1, RIOK1, RIPK2, RIPOR1, RLIG1, RMP64, RNASE1, RNF121, RNF123, RNF207, RNF216, RNF24, RNF34, RNH1, RNMT, RNPS1, RPAIN, RPE, RPL10, RPL17, RPL21, RPL7L1, RPP30, RPRD1A, RPS6KA4, RSRC2, RTCA, RTEL1, RTF2, RTL10, RTL8A, RUMY2, RUNDC1, RUSF1, RWDD2B, RXYLT1, RYK, SAAL1, SAC3D1, SAE1, SAFB2, SAP30L, SART3, SAT1, SAT2, SCAF4, SCARB1, SCART1, SCML2, SCNN1D, SCRN2, SCYL1, SDCCAG8, SDR39U1, SEC31A, SEC31B, SECISBP2, SEL1L, SELENOO, SEMA4C, SENP6, SERBP1, SERGEF, SETD2, SETD4, SETD5, SETD6, SETDB1, SETX, SFI1, SHOX2, SIN3B, SINHCAF, SIRT2, SIRT7, SKA2, SLC11A2, SLC12A4, SLC25A14, SLC25A19, SLC25A26, SLC25A36, SLC25A40, SLC30A6, SLC35F5, SLC35H1, SLC37A3, SLC38A9, SLC40A1, SLC43A2, SLC4A7, SLC5A6, SLC66A3, SLC6A6, SLC7A11, SLMAP, SLX1A, SMARCD3, SMARCE1, SMG7, SNAPC4, SNAPC5, SNRPA1, SNRPB, SORBS1, SP140L, SPAG5, SPAG9, SPG7, SPIDR, SPOP, SPOUT1, SPPL2A, SPTA1, SREBF1, SREK1, SRP19, SRP9, SRPK2, SRRM1, SRRM2, SRRT, SRSF1, SRSF11, SRSF2, SRSF3, SRSF5, SRSF7, SS18L1, SSBP4, SSX1, SSX2IP, ST3GAL3, ST3GAL5, ST6GALNAC4, ST7, STARD3, STARD3NL, STAT2, STIL, STK3, STRADA, STRAP, STRN4, STX17, STYXL1, SUN1, SUN2, SUOX, SUPT20H, SUPT7L, SYK, SYNJ2, TADA1, TAF1, TAF1C, TAF1D, TANC2, TANGO2, TANK, TARS3, TATDN3, TBC1D31, TBL1X, TCAF2, TCAIM, TCERG1, TCF19, TCF3, TEAD1, TEDC1, TEDC2, TESMIN, TEX30, TFB1M, TFDP2, TFPI, TFRC, THADA, THAP2, THOC6, THUMPD3, TIA1, TIAL1, TIMMDC1, TIRAP, TKFC, TM6SF1, TMCO6, TMEM11, TMEM116, TMEM126A, TMEM126B, TMEM131, TMEM14B, TMEM218, TMEM234, TMEM237, TMEM25, TMEM260, TMEM267, TMEM273, TMEM39A, TMEM41B, TMEM53, TMEM63A, TMEM80, TMEM94, TMUB2, TNFRSF10B, TNIK, TNPO2, TNRC6A, TOE1, TOR2A, TP53, TP53BP1, TPCN1, TPD52L1, TPD52L2, TPP2, TPR, TRA2A, TRA2B, TRAF5, TRAPPC2L, TRAPPC6A, TRDMT1, TRIM25, TRIM33, TRIM41, TRIQK, TRMO, TRMT1, TRMT11, TRMT13, TRMT1L, TRNAU1AP, TRPC4AP, TRPM7, TRPT1, TRPV6, TRRAP, TSC2, TSC22D2, TSEN15, TSEN2, TSEN54, TTF2, TTLL3, TUBGCP3, TUG1, TUSC3, TVP23B, U2AF1L4, U2AF2, UBE2D3, UBE2G2, UBE2O, UBE2Q2, UBE3A, UBE3B, UBN1, UBN2, UBP1, UBR4, UCHL5, UFD1, ULK3, UNC45A, UQCC1, URI1, USP15, USP16, USP25, USP8, UTP14C, UTP4, UVSSA, VARS2, VEZF1, VKORC1, VPS13B, VPS41, VPS8, VRK2, VTI1A, VWDE, WAC, WARS1, WASF1, WASHC3, WDR33, WDR45, WDR48, WDR59, WDR62, WIPI2, WNK1, WRAP73, WRNIP1, WSB1, WT1, XK, XPO4, XRRA1, YPEL5, YY1AP1, ZBTB35, ZC3H13, ZC3H14, ZC3H4, ZCCHC10, ZCCHC17, ZDHHC14, ZDHHC16, ZFAND1, ZMYM4, ZMYND8, ZNF140, ZNF177, ZNF195, ZNF197, ZNF215, ZNF251, ZNF266, ZNF283, ZNF496, ZNF514, ZNF552, ZNF562, ZNF619, ZNF655, ZNF664, ZNF678, ZNF691, ZNF692, ZNF711, ZNF718, ZNF721, ZNF789, ZNF839, ZNG1E, ZSCAN29
